Paper: PMC12392327
Gene lists read by software from the paper's tables and supplementary files (Rummagene). Names were converted to human gene symbols, whatever the organism studied; row order is not kept.

Column: mmc1.pdf-0-Target
Genes (25): SERPINA3 TNF STING1 IFNB1 RPL22 AMIGO2 CCL22 EMP1 S1PR3 IL1B AQP4 C3 VIM IFNA1 IL6 GLUL GFAP IL10 TGFB1 GAPDH CCL2 HPRT1 SERPING1 S100B CXCL8

Column: mmc1.pdf-1-Proteomics_Gene
Genes (12): LRP2 RXRA LRP4 PGP LRP8 LRP1B ABCA1 ABCG1 RELN SREBF1 VLDLR NR1H3

Column: mmc1.pdf-1-Unnamed_1
Genes (17): H2AC13 H2AC6 GLUL DTYMK PPDPF NUSAP1 FBXO21 NUDT3 CHI3L1 KIF15 TPX2 ALDOC ALDH1L1 TMX2 TLR4 CPE H3C6
